Gene lists read by software from the paper's tables and supplementary files (Rummagene). Names were converted to human gene symbols, whatever the organism studied; row order is not kept.

Genes (17): SLC17A6, TLE4, PDGFRA, CRYAB, HOPX, CCL3, HBA1, CRYM, BGN, DCX, GAP43, GAD1, MKI67, CUX2, HES1, SLC17A7, RORB
Column: v1.xml-TABLE_1-Gene

Genes (7): FOXP2, ROBO1, CADM2, SLIT2, NR2F2, CADM1, PAX6
Column: v1.xml-TABLE_2-Antibody_target

Paper: PMC13752524
